Gene lists read by software from the paper's tables and supplementary files (Rummagene). Names were converted to human gene symbols, whatever the organism studied; row order is not kept.

Genes (10): ADIRF, CD34, CD74, CXCL12, DCN, IGFBP6, MIF, MYH11, PLVAP, TAGLN
Column: 41467_2024_50192_MOESM1_ESM.pdf-1-Target

Genes (39): ADGRG1, APLP2, ATP1A1, ATP1B1, CALR, CD24, DIO1, DIO2, EPCAM, FCGBP, GNAS, GPX3, ID1, ID4, IYD, KRT18, KRT8, MT1E, MT1F, MT1G, MT1X, MTCH1, MXRA7, NPNT, PAX8, PEBP1, PLPP3, SDC2, SLC26A4, SLC26A7, SORD, SPINT2, TFF3, TMT1A, TPO, TRIB1, TSHR, TSPAN1, VEGFA
Column: 41467_2024_50192_MOESM4_ESM.xlsx-TFCs-gene

Genes (36): BMP8A, C16orf89, CANX, COL9A3, DIO1, DUOXA2, ECI1, FCGBP, HES1, ID1, ID4, IYD, LPCAT2, MLEC, MT-ND2, MT-ND4L, MT-ND5, MT1E, MT1F, MT1G, MT1H, MT1X, MT2A, MTCH1, OTOS, PGF, RAP1GAP, RRBP1, SEC62, SLC26A4, SLC5A5, TMT1A, TPO, TRIB1, TSPAN1, UPK3BL1
Column: 41467_2024_50192_MOESM4_ESM.xlsx-Nodule_TFCs-gene

Genes (34): APOC1, ARHGDIB, CCL19, CCL21, CCL5, CD37, CD3D, CD52, CD53, CD79A, CD79B, CORO1A, CXCR4, FXYD5, GMFG, GZMK, HLA-DPA1, HLA-DPB1, HLA-DQA1, HLA-DQB1, HLA-DRA, IL32, LAPTM5, LIMD2, LTB, LYZ, MS4A1, NCF1, NCOR2, PSMB9, PTGDS, RAC2, SH3BGRL3, SRGN
Column: 41467_2024_50192_MOESM4_ESM.xlsx-TILs-gene

Genes (39): ARHGDIB, ARPC2, ARPC3, BCL2A1, BIK, CD37, CD52, CD53, CD79A, CD79B, CR2, CSTA, CXCL13, FABP5, FDCSP, H2AZ1, HMGB2, HMGN2, IRAG2, JPT1, LIMD2, LTB, LTF, MEF2B, MS4A1, RAC2, RAN, RGS13, RPL22L1, RRM2, SLC25A5, SNRPD1, SNRPG, SRGN, STMN1, TCL1A, TOMM5, UBE2C, VPREB3
Column: 41467_2024_50192_MOESM4_ESM.xlsx-GC-gene

Genes (38): ASAH1, CALR, CANX, CFD, COX6A1, DCN, DIO1, EIF4G2, FBLN1, GTF2I, HBB, HNRNPA2B1, HOPX, HSPA5, IGFBP6, KIF22, KRT7, KRT8, MAT2A, NDFIP1, NPNT, PDIA3, PDIA6, PI16, PRDX1, REEP5, SAT1, SDC2, SLC26A4, SLC26A7, SQSTM1, TFF3, TMED10, TMED4, TMT1A, TSHR, TSTD1, TXNL1
Column: 41467_2024_50192_MOESM4_ESM.xlsx-Connective_tissue-gene

Genes (40): ACTA2, ACTG2, ADIRF, AEBP1, APOD, CFD, CNN1, COL6A2, CORO1A, CRIP1, DCN, DES, FBLN1, FBLN2, FLNA, FXYD1, GSN, HBA1, HBA2, HBB, IGFBP6, LGALS1, LIMD2, LIME1, MFAP4, MGP, MUSTN1, MYH11, MYL9, PI16, PLAC9, PPP1R14A, RARRES2, RNASE1, S100A4, SPARCL1, TAGLN, TNXB, TPM2, VWF
Column: 41467_2024_50192_MOESM4_ESM.xlsx-Vessels-gene

Genes (40): ANXA1, ANXA2, BBLN, C3, CFB, CHI3L2, CLDN4, CLIC3, CSTB, CTSL, ETHE1, FAM20A, FURIN, GADD45B, HIF1A, ICAM1, IFI30, ITGAV, LCN2, LTF, MGST1, NAMPT, NMB, NQO1, PDZK1IP1, PTTG1, RASSF4, S100A11, S100A9, SAT1, SFTPB, SLC34A2, SLPI, SOD2, SPP1, TFF3, TGFBI, TIMP1, TNFRSF12A, WFDC2
Column: 41467_2024_50192_MOESM4_ESM.xlsx-Coloid_macrophages-gene

Genes (29): APOC1, APOE, C1QB, CCL19, CCL21, CD52, CD74, CTSH, DAPL1, GPX4, HLA-B, HLA-DMA, HLA-DPA1, HLA-DPB1, HLA-DQA1, HLA-DQB1, HLA-DRA, HLA-DRB1, IFI30, JCHAIN, LAPTM5, LYZ, MZB1, PTGDS, SERPINA1, SLC34A2, SSR4, TYROBP, WARS1
Column: 41467_2024_50192_MOESM4_ESM.xlsx-Borderline-gene

Genes (12): DUOX1, DUOX2, FHL1, FOXE1, GLIS3, NKX2-1, PAX8, SLC26A4, TFF3, TG, TPO, TSHR
Column: 41467_2024_50192_MOESM5_ESM.xlsx-Signatures-TDS

Genes (5): CXCL14, FBLN2, IGFBP6, PI16, TNXB
Column: 41467_2024_50192_MOESM5_ESM.xlsx-Signatures-IAFs

Genes (36): CHCHD2, COX4I1, COX5A, COX5B, COX6A1, COX7A2, COX7C, COX8A, COXFA4, CYCS, GHITM, ISCU, NDUFA3, NDUFA7, NDUFB2, NDUFB3, NDUFB4, NDUFB5, NDUFB7, NDUFB9, NDUFC1, NDUFC2, NDUFS4, NDUFS6, NDUFS7, NDUFS8, NDUFV1, SDHB, SDHD, UQCC3, UQCR10, UQCR11, UQCRB, UQCRFS1, UQCRH, UQCRQ
Column: 41467_2024_50192_MOESM5_ESM.xlsx-Signatures-Respiratory_chain

Genes (61): ALKBH7, APOE, B2M, BAD, BST2, C1QA, C1QB, C1QC, CCL19, CCL21, CCL5, CD74, CIB1, CLDN3, CORO1A, CRIP1, CXCL10, CXCL9, CYBA, DAPL1, DDT, DERL3, DNAJC4, FAAP20, FCER1G, GPX4, HLA-A, HLA-B, HLA-C, HLA-DPA1, HLA-DRB1, HLA-E, HLA-F, IFI27, IL32, ISG15, JCHAIN, KIF22, LAPTM5, LGALS1, LYZ, MIF, MPG, MT1G, MT1H, MT2A, NDUFS8, NKG7, NUPR1, PAXX, PLD3, POLR2I, PPP1CA, ROMO1, RPS19, SEC61B, SERPINA1, STAT1, TNFRSF14, TSPO, TYROBP
Column: 41467_2024_50192_MOESM5_ESM.xlsx-Signatures-Response_to_stress

Genes (310): A1BG, ABHD12, ADGRG1, ADIRF, AIF1, AIF1L, APLP2, APOC1, APOE, APP, ARF3, ARPC1B, ATF3, ATF4, ATP1A1, ATP1B1, ATP5F1E, ATP5MG, ATP6V1F, B2M, BBLN, BMF, BMP7, BMP8A, BST2, BTG2, C12orf57, C1QA, C1QB, C1QC, C1R, C1S, C3, CA4, CADM1, CALR, CANX, CCL19, CCL21, CCL4, CCL5, CCN1, CCN2, CCND2, CD14, CD3D, CD52, CD53, CD68, CD74, CD79A, CD79B, CDH1, CEBPB, CFB, CITED2, CLDN3, CLIC3, CLSTN1, CORO1A, COXFA4, CPQ, CREB3L2, CSRNP1, CTSH, CTSS, CXCL10, CXCL9, DAPK2, DAPL1, DDT, DDX17, DDX6, DERL3, DIO1, DNAJB1, DUOX1, DUOX2, DUOXA1, DUSP1, ECE1, ECI1, EGR1, EGR2, ENTREP1, EPCAM, EPHX1, ERRFI1, ESAM, EZR, FAM167A, FAU, FCER1G, FCGBP, FGFRL1, FOS, FOSB, FOXE1, FXYD5, G6PC3, G6PD, GADD45B, GBP2, GJA1, GNAS, GPNMB, GPRC5A, GPX3, GRIN2C, GSTP1, H2AZ1, HBA1, HBA2, HBB, HCST, HLA-A, HLA-B, HLA-C, HLA-DMA, HLA-DOA, HLA-DPA1, HLA-DPB1, HLA-DQA1, HLA-DQB1, HLA-DRA, HLA-DRB1, HLA-DRB5, HLA-E, HLA-F, HSP90B1, HSPA1B, HSPB1, ID1, ID3, ID4, IER2, IFI30, IFITM1, IGFBP5, IL32, INAFM2, ISLR, ITGA3, ITGB2, IVD, JCHAIN, JUN, JUNB, JUND, KCNJ15, KCNJ16, KLF5, KLF6, KLHDC8B, KRT18, KRT7, KRT8, LAP3, LAPTM5, LCP1, LIMD2, LIPG, LMNA, LSM7, LSP1, LST1, LTB, LTBP3, LTBP4, LYZ, MAGT1, MALL, MAT2A, MCL1, MT2A, MTCH1, MUC1, MXRA7, MZB1, NCOR2, NDFIP1, NDRG1, NDUFB2, NFKBIA, NIBAN2, NKG7, NMB, NME2, NPC2, NPNT, NQO1, NR4A1, NTRK2, NUPR1, OAZ1, OSGIN1, PAFAH1B2, PAX8, PDE8B, PDIA3, PEBP1, PER1, PKHD1L1, PLAAT4, PLCG2, PLPP3, POR, PRDX1, PSMB10, PSMB8, PSMB9, PTGDS, PYCARD, RAC2, RAP1GAP, RBPMS, RCAN1, RETSAT, RHOB, RNASEK, RPL10, RPL12, RPL17, RPL18, RPL18A, RPL19, RPL26, RPL28, RPL32, RPL35, RPL35A, RPL36, RPL41, RPL7A, RPLP1, RPS10, RPS12, RPS13, RPS14, RPS15A, RPS16, RPS19, RPS2, RPS21, RPS26, RPS27A, RPS27L, RPS28, RPS29, RPS5, RPS7, RPS8, RTN3, S100A10, S100A4, SCUBE3, SDC2, SERPINA1, SH3BGRL3, SLC25A23, SLC25A5, SLC26A4, SLC26A7, SLC34A2, SLC38A10, SLC43A3, SLC5A3, SMOC2, SNX5, SORBS2, SORD, SPINT2, SPMIP8, SPP1, SQSTM1, SRF, SRGN, SSR4, STARD10, STAT1, TAP1, TCTN3, TEX261, TFF3, TG, TKT, TLE5, TMBIM1, TMEM107, TMEM176B, TMSB10, TMSB4X, TMT1A, TNFRSF12A, TOB2, TPO, TRIB1, TSKU, TSPAN1, TYROBP, UQCR11, UQCRQ, VGLL4, VMP1, WARS1, WDR74, ZBED2, ZBTB4, ZFP36, ZFP36L2
Column: 41467_2024_50192_MOESM6_ESM.xlsx-T0-gene

Genes (844): A1BG, ABCA3, ABHD12, ACADVL, ACOX1, ACP5, ACTG1, ACTN4, ADGRG1, ADNP, AGPAT1, AHCY, AHCYL1, AHNAK, AIF1, AIF1L, AK1, AKAP9, AKR1C2, ALDH18A1, ALDH3A2, ALKBH7, ANAPC11, ANKHD1, ANKRD17, ANTXR1, ANXA5, AP1M2, AP2S1, APBB2, APLP2, APMAP, APOC1, APOE, APOL1, APOL6, APOLD1, APRT, ARF3, ARF5, ARHGAP45, ARHGDIB, ARHGEF12, ARID1B, ARID4B, ARL6IP1, ARL6IP4, ARPC1B, ARPC2, ARRDC3, ASAH1, ASPH, ATF4, ATOX1, ATP1A1, ATP1B1, ATP2A3, ATP5F1E, ATP5MC2, ATP5MC3, ATP5PD, ATP6V0B, ATP6V1F, ATPAF1, ATRX, B2M, B4GALT1, BAD, BBLN, BCAP29, BMP8A, BNIP3L, BRD2, BST2, BTG2, BTN3A2, BZW1, C12orf57, C16orf89, C1QA, C1QB, C1QC, C1R, C1S, C1orf162, C3, C6orf89, CALM1, CALR, CALU, CANX, CAPN2, CAT, CAV2, CAVIN1, CBX5, CCDC28B, CCDC47, CCDC9B, CCL14, CCL19, CCL2, CCL21, CCL3, CCL4, CCL5, CCN1, CCN2, CCND1, CCNI, CCNL1, CD14, CD2, CD24, CD27, CD37, CD3D, CD3E, CD40, CD48, CD52, CD53, CD68, CD74, CD79A, CD79B, CDC42, CDC50A, CEBPB, CEBPD, CFB, CFD, CFH, CHCHD2, CHCHD5, CHD3, CHD4, CHI3L1, CHI3L2, CHP1, CIAO2B, CIITA, CIMAP1B, CITED2, CLIC3, CLIP1, CLN5, CLSTN1, CLU, COL4A1, COL4A2, COPA, COPE, COPG1, COPRS, COPS9, CORO1A, COTL1, COX14, COX20, COX4I1, COX5B, COX6A1, COX8A, COXFA4L3, CPE, CPNE3, CPQ, CREB3L2, CREBRF, CRIP1, CRK, CRYBG3, CSDE1, CSF1R, CSK, CSNK1A1, CSRP1, CST7, CSTB, CTDSP1, CTNNA1, CTSB, CTSC, CTSD, CTSH, CTSS, CTTN, CUX1, CXCL10, CXCL11, CXCL13, CXCL16, CXCL9, CXCR4, CYBA, CYBC1, DAPK2, DAPL1, DARS1, DBI, DDB1, DDR1, DDT, DDX18, DDX24, DDX3X, DEK, DERL3, DGCR6L, DGKI, DHRS3, DHRS7, DIO1, DIO2, DNAJB11, DNAJB2, DNAJC4, DNPH1, DPP7, DSTN, DUOX2, DUSP1, DYNLL2, ECE1, EEF1B2, EEF1D, EGR1, EID1, EIF3G, EIF4B, EIF4EBP2, EIF5, ELOB, EMC10, EMC6, EMP1, EMP3, ENSA, EPCAM, EPSTI1, ESYT2, ETHE1, EVL, EZR, FABP4, FAHD2A, FAM167A, FAU, FAXDC2, FBXO7, FCER1G, FCGBP, FCGR3A, FDCSP, FERMT3, FHL1, FIS1, FKBP11, FLNB, FLT1, FN1, FOS, FOSB, FSTL1, FUOM, FXYD5, G6PC3, GBA1, GBP1, GBP2, GBP4, GCHFR, GCSH, GDF15, GDI2, GFRA2, GJA1, GLG1, GLRX, GLRX5, GLUD1, GLUL, GMFG, GNAS, GNG5, GNLY, GOLGA4, GOLGA8A, GOLGB1, GOLM2, GPNMB, GPSM3, GPX3, GPX4, GRIN2C, GSPT1, GUK1, GYPC, GZMA, GZMH, GZMK, H2AZ1, HBA1, HBA2, HBB, HCLS1, HCST, HEBP1, HECTD1, HEG1, HES1, HIGD2A, HINT1, HK1, HLA-A, HLA-B, HLA-C, HLA-DMA, HLA-DMB, HLA-DOA, HLA-DPA1, HLA-DPB1, HLA-DQA1, HLA-DQA2, HLA-DQB1, HLA-DRA, HLA-DRB1, HLA-DRB5, HLA-E, HLA-F, HMGB1, HNRNPA0, HNRNPA3, HNRNPH1, HNRNPH3, HNRNPU, HSD17B12, HSD17B4, HSP90B1, HSPA1A, HSPA4, HSPA5, HTRA1, ICAM1, ICAM3, ID1, ID2, ID4, IDO1, IFI27, IFI27L2, IFI30, IFI35, IFITM1, IFITM3, IFTAP, IGFBP5, IGFBP6, IGFBP7, IGFBPL1, IGFLR1, IL10RA, IL2RG, IL32, INAFM2, IPO5, IPO7, IRF1, IRF2BP2, IRF9, IRS1, ISG15, ISG20, ISLR, ITGAX, ITGB1, ITGB2, ITIH5, ITM2A, ITSN2, IYD, JADE1, JCHAIN, JMJD8, JPT1, JUN, KANSL1, KCNJ15, KCNJ16, KCNQ1, KDELR2, KIF5B, KLF2, KLF6, KLHDC2, KLHDC7B, KMT2E, KRT10, KRT18, LAIR1, LAMP1, LAMTOR1, LAMTOR4, LAP3, LAPTM5, LARP7, LCK, LCN2, LCP1, LGALS1, LGALS3, LGALS9, LIFR, LILRB4, LIMCH1, LIMD2, LIME1, LMNA, LPCAT2, LSM7, LSP1, LST1, LTB, LTBP4, LUC7L2, LUC7L3, LY6E, LYZ, MAD2L2, MAGED1, MAN2B1, MANF, MARCHF6, MAT2A, MCL1, MDK, MFGE8, MFN2, MICOS13, MIF, MKNK2, MMP2, MMP9, MORF4L2, MRFAP1, MRPL12, MRPL14, MRPL23, MRPL34, MRPL40, MRPL41, MRPL54, MRPL57, MRPS12, MRPS24, MS4A6A, MT-ATP6, MT-ATP8, MT-CO2, MT-CO3, MT-CYB, MT-ND1, MT-ND2, MT-ND3, MT-ND4, MT-ND5, MT1F, MT1H, MT2A, MTCH1, MTDH, MTLN, MTPN, MUC1, MUC15, MVP, MXRA7, MYDGF, MYH9, MZB1, MZT2A, MZT2B, N4BP2L2, NAA38, NAP1L1, NCF1, NCOR1, NCOR2, NDFIP1, NDRG1, NDRG2, NDUFA11, NDUFA13, NDUFA5, NDUFB11, NDUFB2, NDUFS6, NDUFS7, NEMF, NFE2L1, NFE2L2, NFKBIA, NID2, NKG7, NLRC5, NMB, NME2, NME3, NOP10, NPC2, NPTN, NR4A1, NTRK2, NUCB2, NUCLEOLIN, NUPR1, OAZ1, OBSL1, OS9, OSGIN1, OST4, PAM16, PARP14, PAX8, PAXX, PBXIP1, PCBP2, PCM1, PCP4, PDE8B, PDIA3, PDIA6, PDK4, PDZK1IP1, PEBP1, PECAM1, PER1, PFDN5, PFN1, PGD, PGRMC2, PHF20L1, PHKB, PHPT1, PIM2, PINK1, PJA2, PKHD1L1, PLA2R1, PLAAT4, PLCG2, PLEK, PLEKHO1, PLPP1, PLPP3, PLVAP, PNISR, PNN, PNRC1, PNRC2, POLD4, POLR2A, POLR2I, POMGNT1, PPDPF, PPP1CB, PPP1R12A, PPP1R13B, PPP1R18, PPP1R7, PRDX1, PRPS1, PRRC2C, PRRX1, PSAP, PSMB10, PSMB8, PSMB9, PSMC5, PSME1, PSME2, PTEN, PTGDS, PTGES3, PTPRC, PTPRM, PUM2, PYCARD, RAB11B, RAB13, RAB1B, RAB2A, RABAC1, RAC1, RAC2, RASD1, RBM39, RDH11, REEP5, RERE, RETREG2, RGCC, RGS1, RGS10, RGS16, RHOB, RHOG, RING1, RNASEH2C, RNASEK, ROMO1, RPL10, RPL12, RPL13, RPL13A, RPL14, RPL15, RPL18, RPL18A, RPL19, RPL23, RPL23A, RPL26, RPL28, RPL29, RPL32, RPL35, RPL35A, RPL36, RPL36A, RPL37, RPL41, RPL7, RPL7A, RPL8, RPLP0, RPLP1, RPLP2, RPN1, RPN2, RPS10, RPS12, RPS13, RPS14, RPS15, RPS15A, RPS16, RPS18, RPS19, RPS19BP1, RPS2, RPS21, RPS23, RPS26, RPS27, RPS27A, RPS27L, RPS28, RPS29, RPS3, RPS5, RPS7, RPS8, RPS9, RPSA, RRBP1, S100A1, S100A10, S100A11, S100A4, S100A9, SAR1A, SASH1, SASH3, SAT1, SCAF11, SCAND1, SCO2, SCPEP1, SCUBE3, SDC2, SEC61B, SEC62, SEC63, SELENBP1, SELENOF, SELENOH, SELENOM, SELENON, SELPLG, SEMA3D, SEPTIN2, SERINC1, SERPINA1, SERPING1, SESN3, SET, SF3B5, SFPQ, SFTPB, SH3BGRL2, SH3BGRL3, SHISA2, SIAE, SIVA1, SLAMF7, SLC11A2, SLC12A8, SLC20A2, SLC25A15, SLC25A5, SLC25A6, SLC26A4, SLC26A7, SLC34A2, SLC38A1, SLC38A2, SLC44A2, SLC5A5, SLCO2A1, SLPI, SLTM, SLU7, SMARCA5, SMIM14, SMOC2, SOD2, SORBS2, SORD, SORT1, SPARC, SPG7, SPP1, SREK1, SRGN, SRRM2, SRSF11, SRSF3, SRSF5, SSNA1, SSR4, SSU72, STAT1, STMN3, SYNCRIP, SYNGR2, TAF10, TAGLN, TAP1, TAP2, TAPBP, TBL1XR1, TBX3, TCEA3, TCEAL9, TCTA, TCTN3, TEX261, TFF3, TG, TGFBI, TGOLN2, THOC2, THRAP3, TIMM13, TIMM8B, TIMP1, TIMP2, TIMP3, TLE5, TM7SF2, TM9SF3, TMBIM1, TMBIM6, TMC6, TMCO1, TMED2, TMED4, TMED7, TMEM106B, TMEM134, TMEM141, TMEM176A, TMEM176B, TMEM219, TMEM230, TMEM256, TMEM258, TMEM263, TMEM59, TMSB10, TMSB4X, TMT1A, TNFRSF14, TNS1, TOR1AIP2, TPMT, TPO, TRA2B, TRAK2, TRAM1, TREM2, TRIB1, TRIB3, TRIM22, TRIM69, TSC22D1, TSC22D3, TSHR, TSPAN1, TSPO, TSPYL1, TUBA1B, TXNDC5, TYMP, TYROBP, UBB, UBC, UBE2L6, UBTF, UPF3A, UPK3BL1, UQCR11, UQCRQ, UXT, VAMP5, VAMP8, VEGFA, VMP1, VWA1, VWF, WAC, WARS1, WDR6, WSCD2, WWTR1, YTHDC1, YWHAB, YWHAZ, ZBED2, ZFAND5, ZNF316, ZSCAN18
Column: 41467_2024_50192_MOESM6_ESM.xlsx-T1-gene

Genes (397): A1BG, ACTN4, ADD3, ADIRF, AFF1, AIF1, ALKBH7, ANAPC11, ANKRD12, ANTXR1, ANXA1, APOC1, APOE, ARF5, ARHGEF12, ARID4B, ARL6IP4, ARPC2, ASH1L, ATF3, ATOX1, ATP1B1, ATP5ME, ATP6V1F, AURKAIP1, B2M, BAD, BBLN, BMP7, BST2, C12orf57, C16orf89, C1QA, C1QB, C1QC, C1R, C1S, C3, CALR, CANX, CAPG, CAV2, CAVIN2, CCAR1, CCDC85B, CCL19, CCL21, CCL5, CD14, CD3D, CD52, CD74, CD79A, CD79B, CFB, CHCHD5, CHP1, CIAO2B, CIB1, CLDN4, CLIC1, CLIC3, CLPP, CLU, CNN2, COL6A2, COPE, COPS9, CORO1A, CORO1B, COX8A, CPQ, CRABP1, CREB3L2, CREBBP, CRIP1, CRIP2, CRTAP, CSDE1, CST3, CSTB, CTNNB1, CTSB, CTSD, CTSS, CXCL10, CXCL9, CYBA, DAD1, DAPL1, DARS1, DBI, DCN, DDT, DEK, DERL3, DNAJB1, DPM3, DRC11, DYNLL1, DYNLL2, EGFL7, EGR1, EIF4EBP2, EIF5, ELOB, EMP3, EPAS1, FAAP20, FAU, FBXW5, FCER1G, FCGR3A, FGFR2, FIS1, FKBP8, FLNA, FN1, FOSB, FOXE1, FTH1, FTL, FXYD5, GAS6, GBP2, GCHFR, GJA1, GNAS, GNB2, GNG5, GOLGB1, GPNMB, GPX4, GSTP1, GUK1, H1-0, H2AJ, HCST, HHEX, HIGD2A, HINT1, HLA-A, HLA-B, HLA-C, HLA-DMA, HLA-DPA1, HLA-DPB1, HLA-DQA1, HLA-DQB1, HLA-DRA, HLA-DRB1, HLA-DRB5, HLA-E, HLA-F, HSP90B1, HSPA1B, HSPB1, ID3, ID4, IFI27, IFI27L2, IFI30, IFI35, IFITM1, IFITM2, IFITM3, IL32, IRF1, ISG15, ISG20, ITGB2, ITIH5, IYD, JADE1, JCHAIN, JOSD2, JUNB, KIAA1217, KIF22, KRT10, KTN1, LAMB2, LAMTOR4, LAPTM5, LARP7, LARS1, LCP1, LGALS1, LIMD2, LPCAT2, LRP2, LSM7, LSP1, LST1, LTB, LY6E, LYZ, MATN2, MDK, MGP, MGST1, MICOS13, MIF, MPG, MRPL12, MRPL23, MRPL41, MRPL54, MRPL57, MSI2, MT-ATP6, MT-CO1, MT-CO2, MT-CO3, MT-CYB, MT-ND1, MT-ND2, MT-ND3, MT-ND4, MT-ND4L, MT-ND5, MT1F, MT1X, MTCH1, MTLN, MUC1, MVP, MYDGF, MYL12A, MYL6, MZB1, MZT2A, MZT2B, NAA38, NCF1, NCOR1, NCOR2, NDUFA11, NDUFA13, NDUFB11, NDUFB2, NDUFB7, NDUFS7, NDUFV1, NEBL, NFIC, NKG7, NMB, NME2, NME3, NPC2, NQO1, NTRK2, NUDT14, OAZ1, OST4, PABPC4, PAX8, PCBP2, PCM1, PDCD4, PDK4, PEBP1, PFN1, PGLS, PHPT1, PKHD1L1, PLA2R1, PLAAT4, PLD3, PLEKHO1, PLPP3, PNRC1, POLR2I, POLR2L, PPIG, PPP1CA, PSMB10, PSMB8, PSMB9, PSME1, PTGDS, PTP4A2, PUM1, PYCARD, RAB11B, RABAC1, RAC2, RARRES2, RBM47, RBPMS, RERE, RETREG2, RGCC, RGS1, RGS16, RHOC, RNASEK, ROMO1, RPL18, RPL18A, RPL28, RPL35, RPL36, RPL41, RPLP1, RPS10, RPS12, RPS13, RPS15, RPS15A, RPS19, RPS19BP1, RPS2, RPS21, RPS26, RPS28, RPS5, RPS9, RTN3, S100A1, S100A10, S100A11, S100A4, S100A6, SCAND1, SEC62, SEC63, SELENOM, SELENOW, SEMA3D, SERF2, SERPINA1, SERPINF1, SERPING1, SH3BGRL3, SIVA1, SLC26A4, SLC26A7, SLPI, SMOC2, SON, SPP1, SRGN, SRSF6, SSNA1, SSR4, STARD10, STAT1, STT3A, SULF1, SUMF2, SYNE1, SYNGR2, TAGLN, TAGLN2, TALDO1, TAP1, TCIRG1, TFCP2L1, TG, TIMM13, TIMP1, TMEM107, TMEM123, TMEM134, TMEM141, TMEM176B, TMSB10, TMSB4X, TMT1A, TNFRSF12A, TNRC6B, TNXB, TOB1, TOP2B, TRAK2, TRMT9B, TSPAN4, TSPO, TXLNA, TXN, TYROBP, UBE2L6, UPK3BL1, UQCR11, UQCRQ, USP54, UTRN, VAMP8, WARS1, WDR18, WDR74, WFDC2, WWC1, YWHAE, ZBED2
Column: 41467_2024_50192_MOESM6_ESM.xlsx-T2-gene

Genes (625): AAMDC, ABCC3, ACTA2, ACTB, ACTG1, ACTN4, ADGRG1, ADIRF, AEBP1, AKAP9, AKR1C1, AKR1C2, ALDOA, ALKBH7, ANAPC11, ANKHD1, ANXA1, ANXA2, APOD, APOE, APP, APRT, ARF1, ARF4, ARF5, ARG2, ARHGDIB, ARID1B, ARID4B, ARL3, ARL6IP4, ARLN, ARMCX2, ARPC3, ASAH1, ATF3, ATN1, ATOX1, ATP5F1A, ATP5F1B, ATP5F1C, ATP5F1E, ATP5IF1, ATP5MC1, ATP5MC2, ATP5MC3, ATP5ME, ATP5MF, ATP5MG, ATP5MJ, ATP5MK, ATP5PD, ATP5PF, ATP5PO, ATP6V0B, ATP6V0E1, ATP6V0E2, ATP6V1D, ATP6V1G1, ATRAID, BAD, BANF1, BCAM, BEX2, BEX3, BGN, BLVRB, BOLA3, BRK1, BTF3, BTG1, BTG2, C18orf32, C19orf33, C19orf53, C3orf52, CALM2, CAMTA1, CAPG, CAVIN2, CBR1, CCAR1, CCL14, CCL19, CCL5, CD151, CD24, CD52, CD63, CD74, CD79A, CD79B, CD9, CD93, CDK2AP2, CDKN1A, CFB, CFD, CFH, CFLAR, CHCHD2, CHCHD5, CHD2, CHLSN, CHMP1B, CIAO2B, CIB1, CKB, CLDN4, CLDN7, CLIC1, CLIC3, CLTA, CNDP2, CNN2, COA3, COL1A2, COL23A1, COL6A1, COL9A3, COMMD6, COPS9, COPZ1, COQ4, COX14, COX17, COX4I1, COX5A, COX5B, COX6A1, COX6B1, COX6C, COX7A1, COX7A2, COX7B, COX7C, COX8A, COXFA4, CRB3, CRIP2, CRYAB, CST4, CST6, CSTB, CTSB, CUTA, CUX1, CXCL9, CYBA, CYCS, CYP24A1, CYSTM1, DAD1, DBI, DDIT3, DDR1, DDT, DHRS7, DIO1, DMKN, DNAJB1, DNAJC15, DPM3, DPY30, DPYSL2, DRC11, DSTN, DUSP14, DUSP23, DYNLL1, DYNLT1, ECRG4, EEF1G, EEF2, EGR1, EHD2, EIF1, EIF5A, EIF5B, ELOB, EMC6, EMCN, EMP1, ENG, ENTPD1, ESAM, FAAP20, FAM167A, FAM177A1, FBLN1, FBXW5, FCGBP, FGFRL1, FIS1, FKBP2, FMC1, FN1, FOS, FOSB, FOXP1, FTH1, FTL, FXYD6, GABARAPL2, GBP2, GGT5, GHITM, GNB2, GNG5, GPX4, GSTP1, GUK1, H1-2, H2AZ1, H3-3A, HBA1, HBA2, HBB, HGD, HIGD1A, HINT1, HLA-A, HLA-DRB5, HLA-E, HMGN1, HMGN2, HMGN3, HOPX, HSBP1, HSD17B6, HSP90AA1, HSP90B1, HSPA5, HSPA8, HSPB1, HSPE1, HSPG2, HTATIP2, IAH1, ID1, ID2, ID3, ID4, IFI30, IFT25, IFTAP, IGFBP4, IGFBP5, ISCU, ISLR, ITGAV, ITPA, JCHAIN, JOSD2, JUNB, KANSL1, KCNJ15, KCNJ16, KCNQ1, KGD4, KIAA1217, KIF22, KIF9, KLF6, KMT2E, KNSTRN, LAMTOR1, LAMTOR5, LAPTM4A, LAPTM5, LCP1, LDHB, LIFR, LIMD2, LRP1, LRPAP1, LSM3, LSM7, LTB, LUC7L3, LYZ, MAGED1, MALL, MAN1A2, MANF, MAOA, MAP1LC3B, MAT2A, MBNL1, MCL1, MDH1, MDH2, MESD, MFGE8, MGST1, MGST3, MICOS10, MICOS13, MIEN1, MIF, MMP2, MORF4L2, MORN2, MPG, MPHOSPH8, MPZL2, MRPL13, MRPL23, MRPL33, MRPL41, MRPL51, MRPL54, MRPL57, MRPS21, MRPS23, MRPS6, MT-ATP6, MT-CO1, MT-CO2, MT-CO3, MT-CYB, MT-ND1, MT-ND2, MT-ND3, MT-ND4, MT-ND5, MT1E, MT1F, MT1G, MT1H, MT1M, MT1X, MT2A, MXRA7, MYDGF, MYL12A, MYL12B, MYL4, MYL6, MZB1, MZT2A, MZT2B, N4BP2L2, NAA20, NAA38, NAP1L1, NBDY, NCOR1, NCOR2, NDUFA1, NDUFA11, NDUFA12, NDUFA13, NDUFA5, NDUFA6, NDUFA7, NDUFAB1, NDUFAF3, NDUFB1, NDUFB11, NDUFB2, NDUFB3, NDUFB4, NDUFB6, NDUFB7, NDUFB8, NDUFC1, NDUFC2, NDUFS4, NDUFS5, NDUFS7, NDUFV2, NEDD8, NEMF, NFIB, NFIC, NFKBIA, NMB, NOP10, NOTCH3, NPC2, NQO1, NR2F2, NR4A1, NTRK2, NUCKS1, OAZ1, OCIAD2, OGA, OSGIN1, OST4, OSTC, OTOS, PARK7, PCBD1, PCOLCE, PCP4, PDCD6, PDIA3, PDIA6, PECAM1, PET100, PFN2, PGK1, PGLS, PHLDA1, PHLDB1, PHPT1, PLA2R1, PLEKHB2, PLEKHJ1, PLXNB1, PMP22, PNISR, PNKD, PNRC1, POLR2E, POLR2F, POLR2I, POLR2L, POMP, POR, PPIA, PPIB, PPIG, PPP1CA, PRDX1, PRDX5, PRDX6, PRRC2C, PRSS8, PSENEN, PSMA2, PSMA3, PSMA7, PSMB5, PSMB8, PSMB9, PTEN, PTGDS, PTRH1, PTRHD1, PTS, PTTG1, RAB13, RAB1A, RABAC1, RAC2, RAN, RAP1GAP, RBIS, RBM26, RBM47, RBX1, RFTN1, RGS16, RGS5, RHOA, RHOC, RNASE1, RNASEK, RNASET2, RNF181, RNF7, RNH1, ROMO1, RPL18, RPL23, RPL23A, RPL26, RPL27A, RPL36AL, RPL41, RPL6, RPLP2, RPS10, RPS11, RPS13, RPS18, RPS19BP1, RPS26, RPS27L, RPS7, S100A1, S100A11, S100A13, S100A14, S100A4, S100A6, SAMD11, SARAF, SAT1, SCAF11, SCAND1, SDCBP2, SDF2L1, SDF4, SDHD, SEC11A, SEC11C, SEC61B, SEC61G, SEC62, SELENOH, SELENOK, SELENOP, SELENOS, SELENOT, SELENOW, SEM1, SERF2, SF3B6, SFT2D1, SIVA1, SKP1, SLC25A15, SLC25A29, SLC25A3, SLC25A4, SLC25A5, SLC26A4, SLC26A7, SLC27A4, SLC34A2, SLC3A2, SLC43A3, SLIRP, SMDT1, SMIM19, SMIM26, SNRPD3, SNRPE, SNRPG, SNX1, SOD1, SON, SORBS2, SPARCL1, SPCS1, SPINT2, SPMIP8, SPTBN1, SQSTM1, SRGN, SRP14, SRP9, STX12, SUB1, SUMO1, SWI5, SYNE1, SYNE2, SYPL1, TAF10, TAGLN, TALDO1, TBCA, TCF4, TCTA, TCTN3, TDRD9, TFF3, THOC2, TIMM13, TIMM17B, TIMM8B, TIMP1, TIMP2, TKT, TM7SF2, TMA7, TMBIM4, TMEM107, TMEM134, TMEM141, TMEM14B, TMEM14C, TMEM208, TMEM233, TMEM243, TMEM256, TMEM258, TMEM50B, TMSB4X, TNFRSF11B, TNFRSF12A, TNS1, TOMM6, TPD52, TPI1, TPM2, TPO, TRIB1, TRIM2, TSPAN1, TSPO, TSTD1, TXN, TXNDC17, TXNL1, TYROBP, UACA, UBB, UBE2D2, UBL5, UCHL1, UCHL3, UPK3BL1, UQCC5, UQCR10, UQCR11, UQCRFS1, UQCRH, UQCRQ, VDAC2, VDAC3, VPS25, WDR83OS, WFDC2, YIF1A, YWHAH, YWHAZ, ZBED2, ZC3H13, ZNF316
Column: 41467_2024_50192_MOESM6_ESM.xlsx-T3-gene

Genes (1168): A1BG, A2M, AAMDC, AAR2, AARS1, AARSD1, ACADVL, ACOX1, ACTA2, ACTG1, ACTN4, ACTR2, ACVRL1, ADGRL1, ADH5, ADIRF, ADISSP, ADSL, AEBP1, AFF1, AGAP3, AGPAT1, AHNAK, AHR, AK2, AKAP9, AKT3, ALAS1, ALDH2, ALKBH7, AMOTL1, ANAPC11, ANAPC13, ANAPC5, ANKHD1, ANKRD12, ANKRD17, ANKRD28, ANXA1, AP2S1, AP3B1, APBB1, APOC1, APOD, APOLD1, APP, APRT, AQP1, ARAP1, ARF5, ARFIP1, ARFIP2, ARGLU1, ARHGAP5, ARID1B, ARL1, ARL16, ARL6IP4, ARLN, ASPH, ATF6, ATM, ATOSA, ATOX1, ATP5F1B, ATP5F1C, ATP5F1E, ATP5IF1, ATP5MC2, ATP5MC3, ATP5MF, ATP5MG, ATP5MJ, ATP5MK, ATP6AP1, ATP6V0B, ATP6V0C, ATP6V1D, ATP6V1F, ATPAF1, ATRAID, B2M, BABAM1, BAD, BAG6, BANF1, BAZ1B, BBLN, BCAM, BECN1, BEX2, BEX3, BLVRB, BMP8A, BOLA3, BORCS8, BPTF, BRD9, BRK1, BSCL2, BST2, BTG1, C11orf52, C12orf57, C16orf89, C19orf53, C1QB, C1QC, C1R, C1S, C1orf198, C5orf24, C6orf89, CA11, CALCOCO1, CALCRL, CALD1, CALU, CAMSAP2, CARHSP1, CARS1, CAV1, CAV2, CAVIN1, CAVIN2, CCDC167, CCDC186, CCDC80, CCDC85B, CCL19, CCL5, CCM2, CCN2, CCND2, CCNDBP1, CCNG1, CCT7, CD151, CD2BP2, CD52, CD63, CD74, CD79B, CD81, CD93, CDC16, CDC42, CDC73, CDIPT, CDK2AP2, CDK4, CDR2, CEP170, CFAP410, CFAP97, CFB, CFD, CFH, CFL1, CGNL1, CHCHD10, CHCHD2, CHCHD5, CHD2, CHD4, CHLSN, CHMP1A, CIAO2B, CIB1, CKB, CLDN4, CLDN7, CLIC1, CLIC3, CLIP1, CLPX, CLTA, CNN3, CNOT2, CNOT8, COA8, COL1A2, COL23A1, COL4A2, COL6A3, COL9A3, COMMD6, COMT, COPB1, COPE, COPG1, COPS9, COPZ1, COQ5, CORO1A, CORO1B, CORO6, COX14, COX17, COX4I1, COX5A, COX5B, COX6A1, COX6C, COX7A1, COX7A2, COX7B, COX7C, COX8A, COXFA4, COXFA4L2, CPEB4, CPNE3, CRBN, CREBRF, CRIP1, CRIP2, CRIPT, CRK, CRLS1, CRYAB, CSGALNACT1, CSRP1, CST6, CSTB, CSTPP1, CTDSP2, CTSB, CTSD, CTSL, CTSS, CUL1, CUL3, CUL5, CUTA, CUX1, CXCL10, CXCL9, CYBA, CYBRD1, CYC1, CYRIA, CYTH2, D2HGDH, DAPL1, DAZAP2, DBI, DCAF11, DCN, DCTN1, DCXR, DDIT3, DDOST, DDT, DDX18, DDX24, DDX3X, DDX46, DDX5, DENR, DGCR6L, DHCR24, DHPS, DHRS3, DHRS7B, DIAPH1, DIO2, DLGAP4, DLST, DMKN, DNAJB11, DNAJC15, DNAJC30, DNAL4, DNASE2, DPT, DPY30, DPYSL2, DRC11, DTD1, DUS1L, DUSP23, DYNC1LI2, DYNLL2, DYNLT1, EBP, ECRG4, EDC4, EEF1B2, EEF1D, EFCAB14, EFEMP2, EFR3A, EFTUD2, EGR1, EGR2, EIF2S2, EIF4A2, EIF4G1, EIF4G3, EIF5, EIF5A, EIF5B, EIF6, ELMO1, ELOB, ELP6, EMC4, EMC7, EMCN, EMP3, ENG, ENO1, ENO2, ENOSF1, EPAS1, EPB41, ERGIC3, ERH, ERO1B, ETHE1, ETS1, EXOSC6, EZH1, FAAP20, FABP4, FAM114A1, FAU, FBLN1, FBLN2, FBXL3, FBXO11, FBXW5, FDPS, FGFRL1, FGL2, FHL1, FHOD1, FIS1, FKBP4, FKBP9, FLNB, FMC1, FMR1, FNBP1, FNDC3B, FNTA, FOSB, FOXO3, FOXP1, FTH1, FTL, FXR1, FXYD6, GABARAPL2, GADD45B, GADD45GIP1, GAS6, GATAD1, GLG1, GLRX3, GM2A, GMPR2, GNB2, GNG5, GNPTG, GOLGA4, GOLGA8A, GOLGA8B, GOLPH3, GOT2, GPCPD1, GPX4, GRHPR, GSN, GSTO1, GSTO2, GSTP1, GUK1, H1-2, H2AJ, H2AZ1, H2AZ2, HARS1, HBA1, HBA2, HBB, HCST, HDAC5, HDDC2, HDHD3, HECTD4, HEG1, HERC2, HES1, HGSNAT, HHATL, HHEX, HIGD2A, HINT1, HLA-A, HLA-B, HLA-C, HLA-DMA, HLA-DPA1, HLA-DPB1, HLA-DQA1, HLA-DQB1, HLA-DRA, HLA-DRB1, HMCES, HMGN3, HNRNPAB, HNRNPH1, HNRNPH3, HSBP1, HSD17B10, HSD17B14, HSD17B4, HSP90AA1, HSPA1A, HSPA5, HSPB1, HSPD1, HSPE1, HSPG2, HTRA1, IARS1, ID3, ID4, IDH3B, IDS, IFI16, IFI27, IFI30, IFITM1, IFT22, IGF1R, IGFBP4, IGFBP6, IGFBP7, IGFBPL1, IL10RB, ILF3, ILK, IMP3, IMP4, INF2, INMT, INTS10, INTS3, IRF6, ISCA2, ISCU, ISG15, ISG20, ITGA1, ITGB1, ITM2A, ITM2C, ITPA, ITSN2, IYD, JADE2, JAG1, JCHAIN, JMJD8, JOSD2, JUNB, KANSL1, KAT7, KCNJ16, KCTD12, KCTD2, KDM4B, KDR, KIAA1143, KIAA1217, KIF1C, KIF22, KIF5B, KIFAP3, KLF4, KLF6, KLHDC2, KLHDC8B, KLHL9, KMT2E, KMT5B, KRT19, LAMB1, LAMTOR4, LAPTM4B, LBH, LCMT1, LENG8, LHPP, LIFR, LIMCH1, LMNA, LMOD1, LOC102724023, LPCAT2, LRP1, LRPAP1, LRPPRC, LRRC75B, LRRFIP1, LSM14A, LSM7, LUC7L2, LUC7L3, MACF1, MAGI1, MAL2, MALL, MAN2A2, MAN2B1, MAPKAPK3, MARK2, MAU2, MAVS, MBD1, MBNL2, MCL1, MCM3AP, MCRIP1, MDH2, MDP1, MEA1, MED13, MED29, MEF2C, METAP2, METTL26, MFGE8, MFN2, MGAT4B, MGP, MGST1, MGST2, MICOS13, MIEN1, MIF, MIMS2, MINK1, MKRN1, MLEC, MLLT6, MMP15, MMP2, MOV10, MPC2, MPG, MPHOSPH8, MPPED2, MPZL2, MRPL12, MRPL16, MRPL18, MRPL2, MRPL20, MRPL23, MRPL27, MRPL32, MRPL33, MRPL34, MRPL36, MRPL38, MRPL41, MRPL49, MRPL54, MRPS21, MRPS24, MRPS34, MRPS6, MRTFA, MSL1, MT-ATP6, MT-ATP8, MT-CO1, MT-CO2, MT-CO3, MT-CYB, MT-ND1, MT-ND2, MT-ND3, MT-ND4, MT-ND4L, MT-ND5, MT1G, MT1H, MT1M, MT2A, MTDH, MTLN, MTMR6, MTPN, MTR, MTUS1, MUC15, MVP, MYDGF, MYL12B, MYL6, MZT2A, MZT2B, N4BP2L2, NAA38, NAB1, NAP1L1, NCOA4, NCOR1, NDST1, NDUFA1, NDUFA11, NDUFA13, NDUFA2, NDUFA7, NDUFAF3, NDUFAF8, NDUFB1, NDUFB11, NDUFB2, NDUFB3, NDUFB4, NDUFB6, NDUFB7, NDUFB9, NDUFC1, NDUFC2, NDUFS5, NDUFS7, NDUFS8, NEBL, NEDD4L, NEDD8, NEDD9, NEMF, NENF, NFE2L1, NFIA, NFIB, NFIC, NGRN, NHERF1, NHLRC3, NIBAN2, NKG7, NMB, NME2, NME3, NONO, NOP10, NPC2, NPEPPS, NPTN, NQO1, NR2F2, NRDC, NSFL1C, NT5DC1, NUDT16L1, NUDT21, NUDT3, NUDT4, NUP133, NUPR1, NXF1, OAZ1, OBSCN, OBSL1, OCIAD2, ORMDL2, OST4, OTUB1, OXA1L, OXSR1, P2RX4, P4HTM, PA2G4, PAICS, PAIP1, PAM16, PAN2, PARD6G, PAX8, PAXX, PCBD1, PCF11, PCMTD1, PCNA, PCOLCE, PCYOX1, PDGFRL, PDK4, PDLIM2, PEA15, PECAM1, PEF1, PEMT, PET100, PFDN1, PFDN2, PFDN5, PFKFB2, PFN1, PGF, PGK1, PGLS, PGRMC2, PHC1, PHC2, PHF3, PHIP, PHLDA3, PHLDB1, PHPT1, PI4KA, PIAS1, PILRB, PIM3, PIN1, PKIA, PKM, PKN1, PLA2R1, PLAAT4, PLBD2, PLD3, PLEKHB1, PLEKHJ1, PLP2, PLSCR1, PLXNB1, PNISR, PNN, PODXL, POLD4, POLK, POLR1C, POLR2E, POLR2F, POLR2I, POLR2L, POMP, PPA1, PPIA, PPIB, PPP1CB, PPP1R11, PPP1R12A, PPP1R13B, PPP1R14C, PPP1R15A, PPP1R7, PRDX1, PRDX4, PRDX5, PRKAA1, PRKAR1A, PRKDC, PRRC2C, PSENEN, PSMA6, PSMA7, PSMB1, PSMB10, PSMB3, PSMB9, PSMC5, PSME1, PSME2, PSPC1, PTBP1, PTEN, PTGES3, PTPRM, PTRH1, PTRHD1, PTS, PTTG1, PTTG1IP, PYM1, RAB13, RAB1A, RAB22A, RAB34, RAB3GAP2, RAB5C, RABAC1, RABGAP1, RABGGTB, RAC1, RAD23A, RALBP1, RANGRF, RARG, RASSF7, RBM25, RBM3, RBM39, RBM47, RBM5, RCN2, RCOR3, RDH11, RELL1, RER1, RFC1, RGCC, RGS16, RGS5, RHOC, RHOU, RIMKLB, RNASE1, RNASEH2C, RNASEK, RNF14, RNF149, RNF181, RNF31, RNF40, RNF7, RNH1, RNPS1, ROBO4, ROCK2, ROMO1, RPA2, RPL10, RPL10A, RPL12, RPL15, RPL18, RPL18A, RPL23A, RPL24, RPL26, RPL27, RPL28, RPL29, RPL30, RPL32, RPL35, RPL35A, RPL36, RPL36A, RPL37, RPL39, RPL41, RPL7A, RPLP1, RPLP2, RPN1, RPP21, RPS10, RPS12, RPS13, RPS14, RPS15, RPS15A, RPS16, RPS18, RPS19, RPS19BP1, RPS20, RPS21, RPS23, RPS26, RPS27, RPS28, RPS29, RPS3, RPS5, RPS7, RPS8, RPS9, RRBP1, RRP1, RSL24D1, RUFY3, S100A1, S100A10, S100A11, S100A13, S100A6, SACK1H, SAMD4B, SAMM50, SAT1, SCAF11, SCAND1, SCOC, SCP2, SCUBE3, SCYL1, SDCCAG8, SDSL, SEC11C, SEC61B, SEC61G, SEC62, SELENBP1, SELENOH, SELENOK, SELENOM, SEM1, SEPTIN7, SEPTIN8, SERF2, SERP1, SERPINF1, SERPING1, SESN3, SETX, SF3B1, SF3B2, SFPQ, SFT2D1, SFXN3, SGF29, SGK1, SGPL1, SH3BGRL3, SH3BP5, SH3GL1, SH3GLB1, SHISA2, SHISA5, SIGIRR, SIGMAR1, SIVA1, SLC11A2, SLC25A23, SLC25A29, SLC25A36, SLC25A5, SLC25A6, SLC26A4, SLC26A7, SLC2A8, SLC35A4, SLC35B2, SLC38A10, SLC38A2, SLC38A5, SLC39A1, SLC3A2, SLC44A1, SLC4A4, SLC5A3, SLC5A5, SLC7A2, SLTM, SMAD2, SMAD5, SMARCA2, SMC1A, SMDT1, SMG1, SMIM1, SMIM19, SMIM26, SNAPIN, SNRNP70, SNRPB, SNTB1, SNTB2, SNX1, SNX13, SOD1, SON, SORBS2, SORL1, SORT1, SOS2, SP3, SPAG7, SPARCL1, SPATA20, SPCS3, SPECC1L, SPIN1, SPINT2, SPPL2B, SPRY1, SPSB3, SREK1, SRF, SRGN, SRP14, SRP19, SRPRA, SRRM2, SRSF5, SSB, SSBP1, SSR4, STAT2, SUB1, SUCLA2, SUCLG1, SUGP2, SULF2, SUMF2, SUPT4H1, SUPT5H, SWI5, SYF2, SYK, SYNE1, SYNE2, SYNGR2, SYPL1, TAF10, TAGLN, TALDO1, TANGO2, TAOK1, TAP1, TAX1BP1, TBC1D4, TBCA, TCEAL9, TCF25, TCF4, TCTN3, TDRD9, TEAD4, TFDP2, TFF3, TGOLN2, THOC2, THRAP3, TIMM13, TIMM23, TIMM50, TIMM8B, TIMP2, TIMP3, TJP2, TK2, TKT, TLN2, TM7SF2, TM7SF3, TM9SF1, TMA7, TMBIM4, TMED1, TMEM109, TMEM126A, TMEM134, TMEM141, TMEM14C, TMEM219, TMEM243, TMEM248, TMEM256, TMEM258, TMEM265, TMSB10, TNFRSF12A, TNRC18, TNXB, TOP2B, TP53I3, TPI1, TPM1, TPMT, TRAK1, TRAPPC5, TRIB1, TRIM2, TRIM56, TRMT2A, TSC22D1, TSEN34, TSPAN13, TSPAN3, TSPO, TSTD1, TTC17, TTC19, TTC3, TUBB4B, TUG1, TUT4, TXLNA, TXN, TXNDC17, TXNDC5, TXNIP, TYROBP, TYSND1, UACA, UBA2, UBA7, UBAP2L, UBE2J1, UBE2M, UBE4A, UBL5, UCHL3, UGP2, UHMK1, UNC119B, UNC45A, UPF3A, UPK3BL1, UQCC5, UQCR10, UQCR11, UQCRQ, USP34, USP5, USP54, USP7, USP8, UXT, VAMP2, VAMP8, VCP, VDAC2, VDAC3, VEGFA, VEGFB, VPS18, VWF, WAC, WARS1, WBP11, WBP1L, WDR6, WDR83OS, WFDC2, WFS1, WIPF1, WWTR1, YIF1A, YIPF2, YIPF5, YPEL5, YTHDC1, YTHDF1, YWHAG, YWHAH, ZBTB16, ZC3H13, ZC3H14, ZC3H7B, ZCCHC24, ZFAND5, ZFP36, ZFTRAF1, ZMAT2, ZNF146, ZNF148, ZNF316, ZNF33A, ZNF385A, ZNF428, ZNF639, ZNF655, ZNF770, ZYX
Column: 41467_2024_50192_MOESM6_ESM.xlsx-T4-gene

Paper: PMC11246508 (part 1 of 3)
